Source: Rummagene, which extracts columns of genes from supplementary tables. Genes are given as human symbols even where the study used another organism, and not in the table's order.

Genes (1073): ABCA1, ABCB1, ABCC4, ABCC5, ABCG1, ABHD3, ABR, ABTB3, ACSL4, ACSM3, ACTB, ACTG1, ACTN1, ADAM28, ADAMTS3, ADARB1, ADGRE2, ADGRE5, ADGRG6, AFF3, AHCYL2, AHNAK, AHR, AIG1, AKAP13, AKAP19, AKR1C3, ALCAM, ALDH1A1, ALDH2, ALOX5AP, AMMECR1, ANGPT1, ANGPT2, ANK1, ANKH, ANKRD6, ANLN, ANP32E, ANTXR2, ANXA1, ANXA2, AOAH, APBA2, APOC1, APOLD1, APP, AREG, ARHGAP10, ARHGAP11A, ARHGAP11B, ARHGAP21, ARHGAP25, ARHGAP26, ARHGAP31, ARHGAP32, ARHGAP6, ARHGEF12, ARID5B, ARL15, ARL6IP1, ASAP1, ASAP2, ASF1B, ASPM, ATAD2, ATAD5, ATF3, ATF7IP2, ATP10A, ATP10D, ATP11A, ATP2B1, ATP2C1, ATP5IF1, ATP5MC1, ATP5MC3, ATP7B, ATP8B4, AURKB, AUTS2, BAALC, BACE2, BACH2, BAHCC1, BANK1, BARD1, BASP1, BBS9, BCAR3, BCL2, BEX1, BHLHE40, BID, BIRC5, BLM, BLVRB, BMP2K, BOLA3, BRCA1, BRCA2, BRIP1, BTG2, BUB1, BUB1B, C12orf75, C16orf95, C1QBP, CA2, CABLES1, CACNA1D, CACNB2, CACYBP, CALM2, CALN1, CALR, CAMK1, CAMK1D, CAMKMT, CARD11, CARMIL1, CASK, CAST, CAT, CAVIN2, CCDC112, CCDC150, CCDC200, CCDC50, CCDC7, CCNA2, CCNB1, CCNB2, CCND1, CCND3, CCNE2, CCSER1, CCT5, CCT6A, CD36, CD44, CD52, CD63, CD69, CD74, CD79B, CD83, CD9, CDC20, CDC25C, CDC42BPA, CDC42BPB, CDC45, CDC6, CDCA2, CDCA3, CDCA4, CDCA5, CDCA8, CDK1, CDK4, CDKN1C, CDKN2D, CDKN3, CDR2, CDT1, CEBPB, CELF2, CENPA, CENPE, CENPF, CENPH, CENPK, CENPM, CENPN, CENPP, CENPU, CENPW, CENPX, CEP126, CEP128, CEP152, CEP55, CHAF1A, CHEK1, CHRM3, CHST11, CHSY3, CIB2, CIITA, CIP2A, CIT, CITED2, CITED4, CKAP2L, CKB, CKS1B, CKS2, CLEC11A, CLEC1B, CLSPN, CLU, CMTM5, CMTM8, CNKSR3, CNRIP1, CNTNAP2, COBLL1, COCH, COL14A1, COL24A1, CORO1A, COTL1, CPA3, CPB1, CPED1, CPPED1, CPQ, CPVL, CR1L, CRACD, CRADD, CREB5, CRHBP, CRIM1, CRIP1, CRPPA, CSF1, CSF2RB, CSF3R, CSKMT, CST3, CST7, CTDSPL, CTNNAL1, CTNNBL1, CTSZ, CXCL2, CXCL3, CXCL8, CYB5D2, CYBA, CYP7B1, CYTH3, CYTL1, DAAM1, DACH1, DAD1, DAPP1, DCLK2, DDAH1, DDI2, DDIT4, DENND1A, DEPDC1, DEPTOR, DFFB, DGKD, DGKH, DHFR, DHRS3, DIAPH2, DIAPH3, DISC1, DLC1, DLG2, DLGAP5, DNA2, DNAH14, DNAJA4, DNAJC6, DNAJC9, DNM3, DNMT1, DNPH1, DOCK1, DOCK10, DOCK3, DOCK5, DOK6, DPH6, DPP10, DSCC1, DST, DTL, DTWD2, DTYMK, DUSP1, DUSP6, DUT, DYNC1I1, DYNC2H1, DYNLL1, E2F1, E2F7, E2F8, ECE1, ECT2, EEF1B2, EEPD1, EGR1, EIF3A, EIF5A, ELL2, ELMO1, ELOVL6, ELOVL7, ELP4, EMCN, EMILIN2, EMP3, EPB41L2, EPOR, EPS8, EPSTI1, EREG, ERG, ESAM, ESCO2, ETV3, ETV6, EVI5, EXO1, EXOC3L2, EXOC6B, EXT1, FABP5, FAM107B, FAM111B, FAM13A, FANCA, FANCC, FANCD2, FANCI, FBXL13, FBXL20, FBXO5, FBXW7, FCER1A, FCER1G, FCGR2A, FCGRT, FCHSD2, FECH, FEN1, FER, FERMT3, FGFR1, FHIT, FHL1, FIGN, FKBP4, FLT3, FNDC3B, FOS, FOSB, FOSL1, FOXM1, FOXO1, FREM1, FRY, FTH1, FXN, FYB1, GADD45A, GADD45B, GALC, GALNT14, GAPDH, GATA1, GATA2, GCNT2, GFI1B, GINS2, GLOD5, GLRX, GLRX5, GLUL, GMNN, GMPR, GNAI1, GNG11, GNG7, GP1BA, GP1BB, GP9, GPC5, GPC6, GPHN, GRAMD1B, GRB10, GRK3, GSN, GSTP1, GTSE1, GYPC, H1-0, H1-10, H1-2, H1-3, H1-4, H1-5, H2AC11, H2AC12, H2AC13, H2AC14, H2AC16, H2AC17, H2AC20, H2AC6, H2AX, H2AZ1, H2BC9, H3-3B, H3C10, H3C2, H3C4, H3C7, H3C8, H4C3, H4C8, HBB, HBD, HBQ1, HCST, HDAC9, HEBP1, HELLS, HEMGN, HERPUD1, HES6, HFM1, HIP1, HIVEP3, HJURP, HLA-DPA1, HLA-DPB1, HLA-DQA1, HLA-DQB1, HLA-DRA, HLA-DRB1, HLTF, HMBS, HMGA1, HMGB1, HMGB2, HMGN2, HMGN5, HMMR, HNRNPA2B1, HNRNPAB, HNRNPLL, HPGD, HPGDS, HSP90AA1, HSP90AB1, HSP90B1, HSPA1A, HSPA5, HSPA8, HSPD1, HSPE1, HSPH1, ID2, IER2, IFI27, IFI6, IFIT1, IFIT3, IFITM3, IGFBP2, IGFBP7, IGLL1, IKZF2, IL12RB2, IL1B, IL1RAP, IL7, IMMP2L, INCENP, INPP4B, IQCJ-SCHIP1, IRF1, ISG15, ISOC2, ITGA2, ITGA2B, ITGA9, ITGB2, ITGB3, ITGB5, ITGB8, ITM2C, ITPKA, ITPR2, JAM3, JUN, JUNB, KALRN, KAZN, KCNK6, KCNQ5, KCNT2, KEL, KHDRBS2, KIAA0825, KIAA1328, KIAA1958, KIF11, KIF14, KIF15, KIF18B, KIF20B, KIF23, KIF2C, KIF4A, KIFC1, KIT, KLF1, KLF2, KLF6, KLHL13, KNL1, KSR1, KYNU, L3MBTL4, LAMA2, LAT, LCA5, LCP1, LDHA, LDLRAD3, LDLRAD4, LEF1, LEPR, LGALS1, LGALSL, LHFPL6, LIG1, LITAF, LMNA, LMNB1, LMO4, LPCAT3, LRMDA, LRRC75A, LRRC8C, LSP1, LST1, LTB, LTBP1, LXN, LYAR, LYN, LYZ, MACC1, MAD2L1, MAFF, MAGI2, MAK, MALRD1, MALT1, MAML2, MAN1A1, MANF, MAP2K1, MAP2K2, MAP3K8, MARCHF3, MARCKS, MARCKSL1, MAST4, MASTL, MBOAT2, MCL1, MCM10, MCM3, MCM4, MCM5, MCM6, MCM7, MCTP1, MCTP2, MDK, MDM2, MECOM, MED12L, MEF2A, MEF2C, MEIS1, MELK, MGST1, MICAL2, MICOS10, MIF, MIMS2, MINPP1, MIPOL1, MITF, MKI67, MLLT3, MMRN1, MMS22L, MND1, MOB1B, MOK, MPC2, MPO, MPP7, MPST, MRPL12, MRPS34, MT-CO2, MT-CO3, MT-ND5, MT1E, MT1X, MT2A, MTHFD1L, MTSS1, MXD3, MYADM, MYBL2, MYC, MYCN, MYH10, MYL4, MYLK, MYO1D, MYO1F, NAA38, NAALADL2, NAMPT, NASP, NAV1, NBEA, NCAPG, NCAPG2, NCAPH, NCKAP1, NDC1, NDC80, NDUFS5, NEDD4L, NEGR1, NEK2, NFIA, NFIB, NFIL3, NFKB1, NFKBIA, NFKBIZ, NHSL1, NIBAN1, NKAIN2, NLGN1, NME1, NME4, NMNAT3, NOP10, NOS1AP, NPDC1, NPW, NR4A1, NR4A2, NR4A3, NRGN, NUCKS1, NUCLEOLIN, NUF2, NUSAP1, OASL, OAT, ODC1, OPHN1, ORC1, ORC6, OSBPL3, OTULINL, P2RY14, P2RY8, PA2G4, PAG1, PALM2AKAP2, PAM, PARD3, PARD3B, PARP8, PBX1, PCBP3, PCDH9, PCLAF, PCNA, PDE3A, PDE4D, PDE5A, PDE7A, PDGFD, PDIA6, PDLIM1, PDLIM5, PDZD2, PDZD8, PEAK1, PECAM1, PF4, PFN1, PHGDH, PHTF1, PIEZO2, PIK3AP1, PIK3CD, PIK3R1, PIK3R5, PIP4K2A, PIP5K1B, PITPNC1, PKIA, PKM, PLAC8, PLAGL1, PLAUR, PLCB1, PLCB4, PLD1, PLEK, PLIN2, PLXDC2, PMAIP1, POLA1, POLE, POLE2, POLQ, POLR2L, POU2F2, PPBP, PPIA, PPIF, PPM1H, PPM1L, PPP1R12B, PPP1R14A, PPP1R16B, PPP1R9A, PPP2R3A, PRC1, PRDX1, PRDX2, PRELID1, PRIM2, PRKAR2B, PRKCA, PRKCB, PRKCE, PRKDC, PRKG1, PRKG2, PRKN, PROM1, PROS1, PRR11, PRR16, PRSS57, PRTFDC1, PSD3, PSTPIP2, PTGER3, PTGS2, PTH2R, PTK2, PTMA, PTMS, PTPRD, PTPRE, PTPRJ, PTPRM, PTTG1, PUDP, QTMAN, RAB11FIP1, RAB27B, RAB32, RACGAP1, RAD51, RAD51AP1, RAD51B, RAN, RANBP1, RANBP17, RAP1GAP2, RAPGEF1, RASA3, RASAL2, RASGRP3, RBL1, RBPMS, RBPMS2, RCAN3, RCSD1, REXO2, RFX2, RFX3, RGCC, RGS1, RGS16, RGS18, RGS6, RHEX, RHOB, RIF1, RIN2, RIPOR3, RNF130, RNF150, RNF220, RNLS, ROBO1, RPL22L1, RPS6KA5, RRM1, RRM2, RTKN2, RTN1, RTN2, RTTN, RUNX2, RUNX3, RXFP1, RYR3, S100A10, S100A11, S100A4, S100A6, SACK1D, SAE1, SAMD12, SAMHD1, SAMSN1, SAT1, SBF2, SCD5, SCML4, SCPEP1, SDF2L1, SEC24D, SEL1L3, SELL, SELP, SEMA3C, SEMA4D, SERPINB1, SERPINB9, SERPINE1, SERPINE2, SFMBT1, SFMBT2, SGPP1, SH3BGRL3, SH3BP5, SH3GL3, SHCBP1, SIPA1L1, SKA3, SKAP1, SKI, SLA, SLC12A6, SLC15A4, SLC22A15, SLC22A23, SLC24A3, SLC25A21, SLC2A1, SLC2A13, SLC2A3, SLC38A1, SLC39A11, SLC39A8, SLC40A1, SLC44A1, SLC66A2, SLC7A5, SLC8A3, SLC9A9, SLCO3A1, SMC1A, SMC2, SMC4, SMIM1, SMIM10, SMIM24, SMYD3, SNCA, SNED1, SNRPG, SNTB1, SOD1, SORBS1, SORL1, SOS1, SOX4, SPC24, SPC25, SPECC1, SPI1, SPINK2, SPIRE1, SPOCK3, SPRED1, SPRED2, SPTA1, SPTB, SPX, SRGAP1, SRGN, SRM, SSX2IP, ST6GAL2, ST8SIA6, STARD9, STAT1, STAT4, STIL, STK32B, STK33, STMN1, STON2, STXBP5, STXBP6, SUCLG2, SUMF1, SUPT16H, SUPT3H, SVIL, SYNE2, SYNGR1, SYTL3, TACC3, TAF4B, TAFA2, TAMALIN, TANC1, TANC2, TBC1D32, TCF4, TCF7L2, TENT5A, TESC, TEX14, TEX15, TFDP1, TFPI, TFR2, TFRC, TGFB1, TGFBR2, THBS1, THRB, TIAM1, TIMP1, TIMP3, TIPARP, TK1, TLE4, TMEFF2, TMEM117, TMEM131L, TMEM141, TMEM14B, TMEM14C, TMEM163, TMEM164, TMOD1, TMPO, TMSB10, TMSB15A, TMSB4X, TNFAIP3, TNFAIP8, TNFRSF21, TNFSF13B, TNIK, TOMM40, TOP2A, TOX, TPI1, TPK1, TPM1, TPM4, TPSAB1, TPSB2, TPST1, TPX2, TRERF1, TRHDE, TRIM24, TROAP, TRPC6, TSC22D3, TSPAN14, TSPAN5, TST, TTC27, TTC28, TTC7A, TTK, TTLL7, TUBA1A, TUBA1B, TUBA1C, TUBA4A, TUBB, TUBB1, TUBB4B, TUBB6, TXK, TXNIP, TYMS, TYROBP, UBAC1, UBASH3B, UBE2C, UBE2E2, UBE2S, UBE2T, UGCG, UGGT2, UHRF1, UNG, UPP1, UROD, VASP, VCL, VEGFA, VIM, VWDE, VWF, WDFY3, WDHD1, WDR62, WDR76, WRN, WT1, WWC2, WWOX, XIRP2, XK, XKR6, XRCC2, YBX1, ZBTB16, ZBTB20, ZC3H12B, ZC4H2, ZCCHC7, ZEB1, ZEB2, ZFP36, ZFP36L1, ZFP36L2, ZFPM2, ZGRF1, ZHX3, ZMYND8, ZNF331, ZNF367, ZNF385D, ZNF438, ZNF704, ZNF804A, ZNF804B, ZSWIM5, ZWINT
Column: 41588_2026_2751_MOESM4_ESM.xlsx-Table_S23_-_DEA_MkP_IFNa_Active-Supplementary_Table_23_Differential_Gene_Expression_Analysis_-_IFNa-treated_MUT_vs_IFNa-treated_WT

Genes (965): ABCA1, ABCB1, ABCC4, ABCG1, ABHD17C, ABHD3, ABR, ABTB3, ACSL4, ACSM3, ACTB, ACTG1, ACTN1, ACY3, ADAM19, ADAM28, ADARB1, ADGRB3, ADGRE2, ADGRE5, ADGRG5, ADGRG6, AFF3, AHCYL2, AHNAK, AHR, AIG1, AKAP13, AKR1C3, ALCAM, ALDH1A1, ALDH2, ALOX5AP, AMMECR1, ANGPT1, ANK3, ANP32E, ANTXR2, ANXA1, ANXA2, AOAH, AP1S3, APOLD1, APP, AREG, ARHGAP10, ARHGAP11A, ARHGAP11B, ARHGAP21, ARHGAP25, ARHGAP26, ARHGAP31, ARHGAP32, ARID5B, ARL15, ARL4C, ARL6IP1, ASAP1, ASPM, ATAD2, ATAD5, ATF3, ATF7IP2, ATP10A, ATP10D, ATP11A, ATP2B1, ATP2C1, ATP5IF1, ATP5MC1, ATP5MC3, ATP8B4, AUTS2, BAALC, BACH2, BAHCC1, BANK1, BARD1, BASP1, BBS9, BCAR3, BCL2, BHLHE40, BID, BIRC5, BLM, BLNK, BLVRB, BMP2K, BOLA3, BRCA1, BRCA2, BRIP1, BTG2, BUB1, BUB1B, C12orf75, C1QBP, C1QTNF4, CA3, CACNA1D, CACNB2, CACNB4, CACYBP, CALCRL, CALM2, CALN1, CALR, CAMK1D, CAMK2D, CAMKMT, CARD11, CARMIL1, CASK, CAST, CAT, CCDC150, CCDC200, CCDC50, CCDC7, CCND3, CCSER1, CCT5, CCT6A, CD22, CD36, CD44, CD48, CD52, CD63, CD69, CD74, CD79A, CD79B, CD83, CD9, CD96, CDC42BPA, CDC45, CDC6, CDCA4, CDCA5, CDCA8, CDH2, CDK4, CDKN2D, CDKN3, CDR2, CDT1, CELF2, CEMIP, CENPA, CENPE, CENPF, CENPH, CENPK, CENPN, CENPP, CENPU, CENPW, CENPX, CEP112, CEP126, CEP128, CEP152, CHAF1A, CHEK1, CHRM3, CHST11, CIB2, CIITA, CIP2A, CIT, CITED2, CITED4, CKS1B, CKS2, CLDN10, CLEC11A, CLNK, CLSPN, CMTM8, CNR2, CNTNAP2, COBLL1, COL24A1, CORO1A, COTL1, CPED1, CPPED1, CPQ, CRACD, CRADD, CRHBP, CRIM1, CRIP1, CRPPA, CRYBG1, CSF3R, CSGALNACT1, CSKMT, CST3, CTDSPL, CTNNAL1, CTNNBL1, CTSZ, CUBN, CXCR4, CYB5D2, CYBA, CYBB, CYGB, CYRIA, CYTH3, CYTH4, CYTL1, DAAM1, DACH1, DAD1, DAPP1, DDI2, DDIT4, DENND1A, DGKD, DHFR, DHRS3, DIAPH2, DIAPH3, DISC1, DISP1, DLC1, DLG2, DNA2, DNAH14, DNAJC6, DNAJC9, DNM3, DNMT1, DNPH1, DNTT, DOCK1, DOCK10, DOCK3, DOCK5, DPH6, DPP10, DPYSL3, DSCC1, DST, DTL, DTWD2, DTX4, DTYMK, DUSP1, DUSP2, DUSP5, DUSP6, DUT, DYNC2H1, DYNLL1, E2F1, E2F7, EBF1, ECT2, EEF1B2, EEPD1, EIF3A, EIF5A, ELL2, ELMO1, ELOVL6, ELOVL7, ELP4, EMILIN2, EMP1, EMP3, ENPP2, EPB41L2, EPB41L3, EPSTI1, EREG, ERG, ESR1, ETV3, ETV6, EVI5, EXO1, EXOC6B, EXT1, FABP5, FAM107B, FAM111B, FAM13A, FANCA, FANCC, FANCD2, FANCI, FAT3, FBXL13, FBXL20, FBXO5, FBXW7, FCER1G, FCGRT, FCHSD2, FECH, FER, FERMT3, FGD4, FHIT, FHL1, FIGN, FKBP4, FLT3, FNDC3B, FOS, FOSB, FOSL1, FOSL2, FOXM1, FOXO1, FRY, FTH1, FYB1, GADD45A, GADD45B, GALC, GALNT3, GAPDH, GAS2, GAS7, GCNT2, GINS2, GLRX, GLRX5, GLUL, GMNN, GMPR, GNAI1, GNG11, GNG2, GNG7, GPC6, GPHN, GPR137C, GPR155, GPR183, GPRIN3, GRAMD1B, GRB10, GRK3, GSN, GSTP1, GTSE1, GYPC, H1-0, H1-10, H1-2, H1-3, H1-4, H1-5, H2AC16, H2AC17, H2AC20, H2AC6, H2AX, H2AZ1, H3-3B, H3C10, H3C2, H3C4, H4C3, HBB, HCST, HDAC9, HEBP1, HELLS, HEMGN, HERPUD1, HES4, HGF, HIP1, HIVEP3, HLA-DPA1, HLA-DPB1, HLA-DQA1, HLA-DQB1, HLA-DRA, HLA-DRB1, HLTF, HMGA1, HMGB1, HMGB2, HMGN2, HMGN5, HNRNPA2B1, HNRNPAB, HOPX, HS3ST1, HSP90AA1, HSP90AB1, HSP90B1, HSPA5, HSPA8, HSPD1, HSPE1, HSPH1, ID2, IER2, IFI27, IFI6, IFIT2, IFIT3, IFITM3, IGF2R, IGFBP7, IGLL1, IKZF2, IL1RAP, IL2RA, IMMP2L, INCENP, INPP4B, IRF1, IRF8, ISG15, ISOC2, ITGA9, ITGAL, ITGB2, ITGB7, ITM2C, ITPR2, JAM3, JAML, JCHAIN, JUN, JUNB, KCNE5, KCNQ5, KHDRBS2, KIAA0825, KIAA1328, KIAA1958, KIF11, KIF14, KIF15, KIF20B, KIF26B, KIT, KLF2, KLF6, KLHL13, KNL1, KSR1, KYNU, L3MBTL4, LCP1, LDHA, LDLRAD4, LEPR, LGALS1, LGMN, LHFPL6, LIG1, LITAF, LMNA, LMNB1, LMO4, LPCAT3, LRMDA, LRRC26, LRRC75A, LRRC8C, LSAMP, LSP1, LST1, LTB, LY86, LYAR, LYN, MACC1, MAD2L1, MAK, MALRD1, MALT1, MAMDC2, MAML2, MAN1A1, MANF, MAP2K1, MAP2K2, MAP3K8, MARCHF3, MARCKS, MARCKSL1, MAST4, MASTL, MBOAT2, MCL1, MCM3, MCM4, MCM5, MCM6, MCM7, MCTP1, MCTP2, MDFIC, MDK, MDM2, MED12L, MEF2A, MEF2C, MEIS1, MELK, MGST1, MICOS10, MIF, MIMS2, MKI67, MLLT3, MME, MMRN1, MMS22L, MND1, MOB1B, MOB3B, MOK, MPC2, MPO, MPP7, MPST, MRPL12, MRPS34, MSR1, MT-CO2, MT-CO3, MT-ND5, MT2A, MTHFD1L, MXD3, MYADM, MYBL2, MYLK, MYO1D, MYO1E, MYO1F, MZB1, NAA38, NAALADL2, NAMPT, NASP, NAV1, NBEA, NCALD, NCAPG, NCAPG2, NCAPH, NDC1, NDC80, NDUFS5, NEDD4L, NEDD9, NEGR1, NEK10, NEK11, NFIA, NFIL3, NFKB1, NFKBIA, NFKBIZ, NHSL1, NIBAN1, NIBAN3, NKAIN2, NKG7, NME1, NME4, NOP10, NOS1AP, NPDC1, NPTX2, NPW, NPY, NR4A1, NR4A2, NR4A3, NRG4, NUCKS1, NUCLEOLIN, NUF2, NUSAP1, OAT, ODC1, ORC1, ORC6, OSBPL3, OTULINL, P2RY14, P2RY8, PA2G4, PACSIN1, PAG1, PALD1, PALLD, PALM2AKAP2, PAM, PARD3, PARP8, PBX1, PCBP3, PCDH9, PCED1B, PCLAF, PCNA, PDE3B, PDE4A, PDE4B, PDE4D, PDE5A, PDE7A, PDE7B, PDE9A, PDIA6, PDLIM1, PDLIM5, PDZD8, PEAK1, PECAM1, PFN1, PHGDH, PHTF1, PIEZO2, PIK3AP1, PIK3CD, PIK3R1, PIK3R5, PIP4K2A, PITPNC1, PKIA, PKM, PLAC8, PLAGL1, PLAUR, PLCB1, PLCB4, PLD1, PLD4, PLEK, PLIN2, PLXDC2, PMAIP1, POLA1, POLE, POLE2, POLQ, POLR2L, POU2F2, PPIA, PPIF, PPM1H, PPM1L, PPP1R12B, PPP1R16B, PPP2R2B, PRAG1, PRAM1, PRC1, PRDX1, PRDX2, PRELID1, PRIM2, PRKAR2B, PRKCA, PRKCB, PRKCE, PRKDC, PRKG1, PRKN, PROM1, PRR16, PRSS2, PRSS57, PSD3, PSTPIP2, PTK2, PTMA, PTMS, PTPRD, PTPRE, PTPRJ, PTPRK, PTPRM, PTTG1, PUDP, QTMAN, RAB11FIP1, RAB27B, RAB31, RAB32, RAD51, RAD51AP1, RAD51B, RAN, RANBP1, RANBP17, RAP1GAP2, RAPGEF1, RASA3, RBL1, RBM47, RBMS3, RBPMS, RCAN3, RCSD1, RETREG1, REXO2, RFX2, RFX3, RGCC, RGL1, RGS1, RGS2, RHEX, RIF1, RNF130, RNF150, RNF220, RNLS, RPL22L1, RPS6KA2, RPS6KA5, RRM1, RRM2, RTTN, RUBCNL, RUNX2, RUNX3, RXFP1, S100A10, S100A11, S100A4, S100A6, S100Z, SAE1, SAMD12, SAMD3, SAMD4A, SAMHD1, SAMSN1, SAT1, SBF2, SCD5, SCML4, SCN3A, SCPEP1, SDF2L1, SDK1, SDK2, SEC24D, SEL1L3, SELL, SEMA3C, SEMA4D, SERPINB1, SERPINB8, SERPINB9, SETBP1, SFMBT2, SGCZ, SGPP1, SH3BGRL3, SH3BP5, SH3RF3, SHCBP1, SIPA1L1, SKA3, SKI, SLA, SLC12A6, SLC15A4, SLC22A15, SLC24A3, SLC2A1, SLC2A13, SLC2A3, SLC2A5, SLC38A1, SLC39A11, SLC39A8, SLC43A2, SLC44A1, SLC66A2, SLC7A5, SLC8A1, SLC8A3, SLC9A9, SLCO3A1, SLCO5A1, SMC1A, SMC2, SMC4, SMIM14, SMIM24, SMYD3, SNCA, SNRPG, SNTB1, SOD1, SORL1, SOS1, SOX4, SPC25, SPECC1, SPI1, SPIB, SPINK2, SPIRE1, SPNS3, SPOCK3, SPON1, SPRED2, SRGAP3, SRGN, SRM, SSX2IP, ST3GAL6, ST6GALNAC3, ST8SIA6, STARD9, STAT1, STAT4, STIL, STK32B, STK33, STMN1, STON2, STPG2, STXBP5, SULF2, SUMF1, SUPT16H, SUPT3H, SVIL, SYN3, SYNGR1, SYTL3, TACC3, TAF4B, TAFA2, TANC1, TANC2, TASL, TBC1D32, TBC1D8, TCF4, TCF7L2, TENT5A, TESC, TEX14, TFDP1, TFPI, TFRC, TGFB1, TGFBR2, TIAM1, TIGAR, TIMP1, TIMP3, TIPARP, TK1, TLE1, TLE4, TMEM117, TMEM131L, TMEM141, TMEM14B, TMEM14C, TMEM163, TMEM164, TMEM200A, TMPO, TMSB10, TMSB4X, TNFAIP3, TNFAIP8, TNFRSF18, TNFRSF21, TNFRSF4, TNFSF13B, TNIK, TNNI2, TOMM40, TOP2A, TOX, TPI1, TPK1, TPM1, TPM4, TPST1, TPX2, TRERF1, TRIB2, TRIM2, TRIM24, TSC22D3, TSPAN14, TSPAN5, TSPOAP1, TTC27, TTC28, TTC7A, TTK, TTN, TUBA1A, TUBA1B, TUBA1C, TUBB, TUBB4B, TUBB6, TXK, TXNIP, TYMS, TYROBP, UBAC1, UBASH3B, UBE2C, UBE2E2, UBE2S, UGCG, UHRF1, UROD, UST, VASP, VCL, VIM, VPREB1, VWDE, WDFY3, WDHD1, WDR49, WDR62, WDR76, WRN, WWOX, XKR6, YBX1, ZBTB20, ZC3H12B, ZC4H2, ZCCHC7, ZEB1, ZEB2, ZFP36, ZFP36L1, ZFP36L2, ZGRF1, ZHX3, ZMYND8, ZNF331, ZNF367, ZNF438, ZNF804A, ZSWIM5, ZWINT
Column: 41588_2026_2751_MOESM4_ESM.xlsx-Table_S23_-_DEA_MLP_IFNa_Active-Supplementary_Table_23_Differential_Gene_Expression_Analysis_-_IFNa-treated_MUT_vs_IFNa-treated_WT

Genes (1015): ABCA1, ABCB1, ABCC4, ABCC5, ABCG1, ABHD17C, ABHD3, ABR, ABTB2, ABTB3, ACSL4, ACSM3, ACTB, ACTG1, ACTN1, ADAM28, ADARB1, ADCY9, ADGRE2, ADGRE5, AFF2, AFF3, AHCYL2, AHNAK, AHR, AIG1, AKAP13, AKR1C3, ALCAM, ALDH2, ALOX5AP, AMMECR1, ANGPT1, ANKH, ANKRD6, ANLN, ANO5, ANP32E, ANTXR2, ANXA1, ANXA2, AOAH, AP1S3, APBB2, APOLD1, APP, AREG, ARHGAP10, ARHGAP11A, ARHGAP11B, ARHGAP21, ARHGAP25, ARHGAP26, ARHGAP31, ARHGAP32, ARID5B, ARL15, ARL4C, ARL6IP1, ASAP1, ASF1B, ASPM, ATAD2, ATAD5, ATF3, ATF7IP2, ATP10A, ATP10D, ATP11A, ATP2B1, ATP2C1, ATP5IF1, ATP5MC1, ATP5MC3, ATP8B4, AURKB, AUTS2, AXL, AZU1, BAALC, BACH2, BAHCC1, BANK1, BARD1, BASP1, BBS9, BCAR3, BCL2, BEX1, BHLHE40, BID, BIRC5, BLM, BLNK, BLVRB, BMP2K, BOLA3, BRCA1, BRCA2, BRIP1, BTG2, BUB1, BUB1B, C12orf75, C1QBP, C1QTNF4, CA2, CABLES1, CACNA2D3, CACNB2, CACNB4, CACYBP, CALCRL, CALM2, CALN1, CALR, CAMK1D, CAMK2D, CAMKMT, CARD11, CARMIL1, CASK, CAST, CAT, CCDC112, CCDC150, CCDC200, CCDC50, CCDC7, CCNA2, CCNB1, CCNB2, CCND3, CCNE2, CCSER1, CCT5, CCT6A, CD44, CD48, CD52, CD63, CD69, CD74, CD79B, CD83, CD86, CD9, CDC20, CDC42BPA, CDC42BPB, CDC45, CDC6, CDCA4, CDCA5, CDCA8, CDK1, CDK4, CDKN2D, CDKN3, CDR2, CDT1, CEBPA, CEBPB, CEBPD, CELF2, CENPA, CENPE, CENPF, CENPH, CENPK, CENPM, CENPN, CENPP, CENPU, CENPW, CENPX, CEP128, CEP152, CEP55, CES1, CFD, CHAF1A, CHEK1, CHST11, CIB2, CIITA, CIP2A, CIT, CITED2, CITED4, CKS1B, CKS2, CLDN10, CLEC11A, CLEC12A, CLEC7A, CLSPN, CLU, CNKSR3, COBLL1, COL23A1, COL24A1, COLGALT2, CORO1A, COTL1, CPA3, CPED1, CPM, CPPED1, CPQ, CPVL, CRACD, CRADD, CREB5, CRIM1, CRIP1, CRYBG1, CSF2RA, CSF2RB, CSF3R, CSGALNACT1, CSKMT, CST3, CST7, CSTA, CTDSPL, CTNNAL1, CTNNBL1, CTSG, CTSH, CTSZ, CXCL8, CXCR4, CYB5D2, CYBA, CYBB, CYP7B1, CYRIA, CYTH3, CYTH4, CYTL1, DAAM1, DACH1, DAD1, DAPP1, DCLK2, DDI2, DDIT4, DENND1A, DEPTOR, DGKD, DGKH, DHFR, DHRS3, DIAPH2, DIAPH3, DISC1, DIXDC1, DLGAP5, DNA2, DNAH14, DNAJA4, DNAJC6, DNAJC9, DNMT1, DNPH1, DOCK1, DOCK10, DOCK4, DOCK5, DPH6, DPP10, DPYSL3, DSCC1, DST, DTL, DTNA, DTWD2, DTX4, DTYMK, DUSP1, DUSP2, DUSP5, DUSP6, DUT, DYNC2H1, DYNLL1, E2F1, ECT2, EEF1B2, EEPD1, EGR1, EIF3A, EIF5A, ELANE, ELL2, ELMO1, ELOVL6, ELOVL7, ELP4, EMILIN2, EMP1, EMP3, ENPP2, ENTPD1, EPB41L2, EPB41L3, EPS8, EPSTI1, EREG, ERG, ESR1, ETV3, ETV6, EVI5, EXO1, EXOC6B, F13A1, FABP5, FAM107B, FAM13A, FAM20C, FANCA, FANCC, FANCD2, FANCI, FBN2, FBXL20, FBXO5, FBXW7, FCER1G, FCGRT, FCHSD2, FECH, FEN1, FER, FERMT3, FGD4, FGFR1, FGL2, FGR, FHIT, FHL1, FKBP4, FLT3, FMN1, FNDC3B, FOS, FOSB, FOSL1, FOSL2, FOXM1, FOXO1, FRY, FTH1, FXN, FYB1, GADD45A, GADD45B, GALC, GALNT14, GALNT3, GAPDH, GAS7, GCNT2, GINS2, GLRX, GLRX5, GLUL, GMNN, GMPR, GNAI1, GNG2, GNG7, GPAT3, GPC6, GPHN, GPR183, GPRIN3, GRAMD1B, GRB10, GRK3, GSN, GSTP1, GTSE1, GYPC, H1-0, H1-10, H1-2, H1-3, H1-4, H1-5, H2AC12, H2AC16, H2AC17, H2AC20, H2AC6, H2AX, H2AZ1, H3-3B, H3C2, H3C4, H4C3, HAVCR2, HBB, HBEGF, HCK, HCST, HDAC9, HEBP1, HELLS, HERPUD1, HGF, HIP1, HIVEP3, HLA-DPA1, HLA-DPB1, HLA-DQA1, HLA-DQB1, HLA-DRA, HLA-DRB1, HLTF, HMBS, HMGA1, HMGB1, HMGB2, HMGN2, HMGN5, HMMR, HNRNPA2B1, HNRNPAB, HNRNPLL, HRH2, HSP90AA1, HSP90AB1, HSP90B1, HSPA5, HSPA8, HSPD1, HSPE1, HSPH1, ICAM1, ID1, ID2, IER2, IER3, IFI27, IFI30, IFI6, IFITM3, IGFBP2, IGFBP7, IGLL1, IGSF6, IL10RA, IL1RAP, IMMP2L, INCENP, INPP4B, IPCEF1, IQCJ-SCHIP1, IRF1, IRF8, ISG15, ISOC2, ITGA9, ITGAL, ITGB2, ITGB7, ITM2C, ITPR2, ITSN1, JAM3, JAML, JAZF1, JUN, JUNB, KCNE5, KCNQ5, KHDRBS2, KIAA0825, KIAA1328, KIAA1958, KIF11, KIF14, KIF15, KIF20B, KIF23, KIF2C, KIF4A, KIFC1, KIT, KLF2, KLF4, KLF6, KLHL13, KNL1, KSR1, KYNU, L3MBTL4, LCP1, LDHA, LDLRAD3, LDLRAD4, LGALS1, LHFPL6, LIG1, LILRB4, LITAF, LMNA, LMNB1, LMO4, LPCAT3, LRIG1, LRMDA, LRRC75A, LRRC8C, LSP1, LST1, LXN, LY86, LYAR, LYN, LYZ, MAD2L1, MAFF, MAGI3, MAK, MALRD1, MALT1, MAMDC2, MAML2, MAN1A1, MANF, MAP2K1, MAP2K2, MAP3K8, MARCHF3, MARCKS, MARCKSL1, MAST4, MASTL, MBOAT2, MCL1, MCM10, MCM3, MCM4, MCM5, MCM6, MCM7, MCOLN2, MCTP1, MCTP2, MDFIC, MDM2, MECOM, MED12L, MEF2A, MEF2C, MEIS1, MELK, MGST1, MICAL2, MICOS10, MIF, MIMS2, MINPP1, MITF, MKI67, MLLT3, MMS22L, MND1, MNDA, MOB1B, MOB3B, MOK, MPC2, MPEG1, MPO, MPP7, MPST, MRPL12, MRPS34, MS4A3, MS4A4E, MS4A6A, MT-CO2, MT-CO3, MT-ND5, MT1E, MT1X, MT2A, MTHFD1L, MTSS1, MXD3, MYADM, MYBL2, MYC, MYO1D, MYO1E, MYO1F, MYOF, NAA38, NAALADL2, NAMPT, NASP, NAV1, NBEA, NCALD, NCAPG, NCAPG2, NCAPH, NDC1, NDC80, NDUFS5, NEDD4L, NEDD9, NEGR1, NETO2, NFIA, NFIL3, NFKB1, NFKBIA, NFKBIZ, NHSL1, NIBAN1, NID1, NKAIN2, NKG7, NME1, NME4, NMNAT3, NOP10, NPDC1, NPW, NR4A2, NRG4, NRGN, NUCKS1, NUCLEOLIN, NUF2, NUSAP1, OASL, OAT, ODC1, OPHN1, ORC1, ORC6, OSBPL3, OTULINL, P2RY8, PA2G4, PAG1, PALD1, PALM2AKAP2, PAM, PARP8, PCBP3, PCED1B, PCLAF, PCNA, PCSK5, PDE3B, PDE4B, PDE4D, PDE7A, PDE7B, PDGFD, PDIA6, PDLIM1, PDLIM5, PDZD8, PEAK1, PECAM1, PFN1, PHGDH, PHTF1, PIK3AP1, PIK3CD, PIK3R1, PIK3R5, PIP4K2A, PIP5K1B, PITPNC1, PKIA, PKM, PLAC8, PLAGL1, PLAUR, PLCB1, PLD1, PLD4, PLEK, PLIN2, PLK1, PLXDC2, PMAIP1, POLA1, POLE, POLE2, POLQ, POLR2L, POU2F2, PPIA, PPIF, PPM1H, PPM1L, PPP1R12B, PPP1R16B, PRAG1, PRAM1, PRC1, PRDX1, PRDX2, PRELID1, PRIM2, PRKAR2B, PRKCA, PRKCB, PRKCE, PRKDC, PRKN, PROM1, PRR11, PRSS57, PRTN3, PSD3, PSTPIP2, PTGS2, PTK2, PTMA, PTMS, PTPRE, PTPRJ, PTPRM, PTTG1, PUDP, QTMAN, RAB11FIP1, RAB27B, RAB31, RAB32, RACGAP1, RAD51, RAD51AP1, RAD51B, RAN, RANBP1, RANBP17, RAP1GAP2, RAPGEF1, RASA3, RASAL2, RASSF8, RBL1, RBM47, RCAN3, RCSD1, RETN, RETREG1, REXO2, RFX2, RFX3, RFX8, RGCC, RGS18, RGS2, RHEX, RHOB, RIF1, RIN2, RNASE2, RNASE3, RNF130, RNF150, RNF220, RNLS, RPL22L1, RPS6KA2, RPS6KA5, RRM1, RRM2, RTTN, RUNX2, RUNX3, RXFP1, S100A10, S100A11, S100A4, S100A6, S100A8, S100A9, S100Z, SAE1, SAMHD1, SAMSN1, SAT1, SBF2, SCPEP1, SDF2L1, SDK2, SEC24D, SEL1L3, SELL, SEMA4D, SERPINB1, SERPINB10, SERPINB8, SFMBT1, SFMBT2, SGPP1, SH3BGRL3, SH3BP5, SHCBP1, SIPA1L1, SIPA1L2, SKA3, SKI, SLA, SLC12A6, SLC15A4, SLC1A3, SLC22A15, SLC2A1, SLC2A13, SLC2A3, SLC2A5, SLC38A1, SLC39A11, SLC39A8, SLC40A1, SLC41A2, SLC43A2, SLC44A1, SLC66A2, SLC7A5, SLC8A1, SLC9A9, SLCO3A1, SLCO5A1, SMC1A, SMC2, SMC4, SMIM14, SMIM24, SMYD3, SNCA, SNRPG, SNTB1, SOCS3, SOD1, SORL1, SOS1, SOX4, SPC24, SPC25, SPECC1, SPI1, SPINK2, SPIRE1, SPNS3, SPOCK1, SPRED1, SPRED2, SPSB1, SRGAP1, SRGAP3, SRGN, SRM, SSX2IP, ST14, ST3GAL6, ST6GALNAC3, ST8SIA6, STARD13, STARD9, STAT1, STAT4, STIL, STK32B, STK33, STMN1, STOX2, STS, STXBP5, SUCLG2, SULF2, SUMF1, SUPT16H, SUPT3H, SVIL, SYCP2L, SYNGR1, SYTL3, TACC3, TAF4B, TAFA2, TAMALIN, TANC1, TANC2, TASL, TBC1D12, TBC1D32, TBC1D8, TCF4, TCF7L2, TENT5A, TESC, TEX14, TFDP1, TFPI, TFRC, TGFB1, TGFBR2, TIGAR, TIMP1, TIPARP, TK1, TLE4, TMEM131L, TMEM141, TMEM14B, TMEM14C, TMEM164, TMPO, TMSB10, TMSB4X, TMTC2, TNFAIP3, TNFAIP8, TNFRSF21, TNFSF13B, TNNI2, TOMM40, TOP2A, TOX, TPI1, TPK1, TPM1, TPM4, TPST1, TPX2, TRERF1, TRH, TRIM24, TROAP, TSC22D3, TSPAN14, TSPOAP1, TST, TTC27, TTC28, TTC7A, TTK, TUBA1A, TUBA1B, TUBA1C, TUBA4A, TUBB, TUBB4B, TUBB6, TXK, TXNIP, TYMS, TYROBP, UBAC1, UBASH3B, UBE2C, UBE2E2, UBE2S, UBE2T, UGCG, UGGT2, UHRF1, UNG, UPP1, UROD, VASP, VCAN, VCL, VDR, VIM, VWDE, WDFY3, WDHD1, WDR49, WDR62, WDR76, WRN, WWC2, WWOX, XKR6, XRCC2, YBX1, ZBTB16, ZBTB20, ZC4H2, ZCCHC7, ZEB1, ZEB2, ZFP36, ZFP36L1, ZFP36L2, ZFYVE28, ZGRF1, ZHX3, ZMYND8, ZNF331, ZNF367, ZNF438, ZNF503, ZNF704, ZNF804A, ZSWIM5, ZWINT
Column: 41588_2026_2751_MOESM4_ESM.xlsx-Table_S23_-_DEA_MP_IFNa_Active-Supplementary_Table_23_Differential_Gene_Expression_Analysis_-_IFNa-treated_MUT_vs_IFNa-treated_WT

Paper: PMC13754601 (part 14 of 19)
